Paper: PMC9147428
Source: Rummagene, which extracts columns of genes from supplementary tables. Genes are given as human symbols even where the study used another organism, and not in the table's order.

Column: ijms-23-05750.nxml--Name
Caption: used were tested and found agreeable with standard curve evaluations and are listed in **Table 1**  Primers used for RT-qPCRRPS9PSMB2HIF1NRF2FOXO3GPX1SOD1PRDX1HSP90HSP27BAXP38P16P53P21VIMIL-1βIL-6
Genes (12): BAX, CDKN2A, FOXO3, GPX1, HIF1A, IL6, PRDX1, PSMB2, RPS9, SOD1, TP53, VIM
